Source: Rummagene, which extracts columns of genes from supplementary tables. Genes are given as human symbols even where the study used another organism, and not in the table's order.

Genes (5): DKK1, SI, MTR, MAP3K14, TH
Column: 73_EJ25-0165.nxml--Members

Paper: PMC12819074
